Gene lists read by software from the paper's tables and supplementary files (Rummagene). Names were converted to human gene symbols, whatever the organism studied; row order is not kept.

Genes (154): ALDH18A1 ANLN APOBEC3B ARHGAP11A ASF1B ASPM ATAD2 AURKA AURKB BCL2L12 BIRC5 BMAL2 BORA BRCA1 BRIP1 BUB1 BUB1B C1orf216 CABLES2 CAD CCDC137 CCNA2 CCNB1 CCNF CDC20 CDC45 CDC6 CDC7 CDCA3 CDCA5 CDCA7 CDCA8 CDCP1 CDK1 CDT1 CENPA CENPE CENPF CENPH CENPK CENPN CENPO CENPU CENPW CEP55 CHEK1 CHEK2 CKAP2L CKAP5 CKS1B DDIAS DEPDC1 DEPDC1B DLGAP5 DSN1 DTL E2F1 E2F7 E2F8 ECT2 EME1 FANCG FANCI FBXO5 FEN1 FLNC FOXM1 GINS1 GINS2 GPR19 GTSE1 HJURP HMMR IGF2BP3 KIF11 KIF14 KIF15 KIF18A KIF18B KIF20A KIF23 KIF2C KIF4A LMNB1 LRP8 MAD2L1 MCM2 MCM3 MCM4 MCM5 MCM6 MCM7 MKI67 MND1 MPZL1 MTHFD2 MYBL2 NCAPD2 NCAPG NCAPH NDC80 NEK2 NOP2 NUF2 NUSAP1 OIP5 ORC6 PBK PCNA PLK1 PLK4 POLD1 PRC1 PTTG1 PYCR1 RACGAP1 RAD51 RAD51AP1 RAI2 RCC1 RFC4 RFC5 RGS20 RHNO1 RIPK2 RMI2 RNASEH2A RPL39L RRM2 SAAL1 SACK1D SHCBP1 SKA3 SLC5A6 SPC25 SPDL1 STIL TACC3 TAF12 TEAD4 TIMELESS TK1 TOP2A TPX2 TRIP13 TROAP TTK UBE2C UBE2T UTP14A VRK1 ZIC2 ZWILCH ZWINT
Column: Table_2.xlsx-新建_XLS_Worksheet-Unnamed_1
Caption: Click here for additional data file

Paper: PMC8724441
